Paper: PMC7013035
Source: Rummagene, which extracts columns of genes from supplementary tables. Genes are given as human symbols even where the study used another organism, and not in the table's order.

Column: fgene-11-00012.nxml--id
Caption: data in these patients, totally 47 survival-associated IRGs were identified using univariate Cox regression. **Table 1**  Characteristics of bladder cancer‐specific immune‐related genes (univariate cox analysis)PTGER3TACR1IGF1GHRSLIT2NR3C2GLP2RAGTR1FGF10SEMA3ENGFEDNRAADIPOQSEMA3APDGFDNFATC1AKT3IL17RDPDGFRAILKNFATC4NRP2KCNH2IL34ANGPTL1OGNRAC3PAEPPGFS1PR1PPYAHNAKTGFBR2ELNNAMPTRBP7CXCL12ANXA6PTX3THBS1CSRP1TPM2A2MMMP9TAP1OAS1SH3BP2
Genes (47): A2M, ADIPOQ, AGTR1, AHNAK, AKT3, ANGPTL1, ANXA6, CSRP1, CXCL12, EDNRA, ELN, FGF10, GHR, GLP2R, IGF1, IL17RD, IL34, ILK, KCNH2, MMP9, NAMPT, NFATC1, NFATC4, NGF, NR3C2, NRP2, OAS1, OGN, PAEP, PDGFD, PDGFRA, PGF, PPY, PTGER3, PTX3, RAC3, RBP7, S1PR1, SEMA3A, SEMA3E, SH3BP2, SLIT2, TACR1, TAP1, TGFBR2, THBS1, TPM2
